Gene lists read by software from the paper's tables and supplementary files (Rummagene). Names were converted to human gene symbols, whatever the organism studied; row order is not kept.

Genes (273): ACTG1, AGTRAP, AIF1, ALCAM, ALOX5AP, ANXA2, ANXA5, AP2S1, APBB1IP, APLP2, APOC1, APOE, ARHGAP18, ARPC5, ASAH1, ASGR1, ATP1B3, ATP6AP2, ATP6V0B, ATP6V0E1, ATP6V1F, BEX3, BIRC3, BRI3, BST2, C1QA, C1QB, C1QC, C3, C3AR1, C5AR1, CAPG, CAST, CD14, CD151, CD59, CD63, CD68, CD99, CFD, CFP, CLEC10A, CLEC12A, CLEC2B, CNN2, CSTB, CTSA, CTSB, CTSC, CTSD, CTSL, CXCL2, CXCL3, CYBA, CYBB, DAB2, DDX24, DDX3Y, DMXL2, DNASE2, DNMT1, DYNC1I2, EEF1A1, EEF1B2, EEF2, EIF5A, ELL2, FBP1, FCER1G, FCGR1A, FCGR3A, FCGRT, FN1, FNDC3B, FRMD4B, FTL, GCHFR, GLUL, GNPDA1, GPNMB, GPR34, GPR65, GPX1, GPX3, GRN, GSTO1, H2AJ, HBA1, HBA2, HBB, HLA-DQA2, HLA-DQB2, HLA-DRB5, HNMT, HP1BP3, HSPA1B, IFI16, IGSF6, ITGAM, ITM2B, ITPR2, KCNMA1, KCTD12, LAIR1, LAPTM5, LGALS1, LGALS2, LILRB4, LRP1, LRPAP1, LY96, MAFB, MARCKSL1, MARCO, MFSD1, MNDA, MORF4L1, MRC1, MS4A4A, MS4A7, MT-ND4L, MT1X, MT2A, NACA, NBEAL1, NDUFB11, NDUFB7, NPC2, NUP214, NUPR1, OAZ1, OLR1, OTULINL, PABPC1, PCMT1, PGD, PLAUR, PLIN2, PLTP, PLXDC2, PMP22, PPT1, PRNP, PSAP, PTPRC, PTTG1IP, PYCARD, RACK1, RANBP2, RASSF4, RETN, RHEB, RNF13, RNF7, RPL10, RPL10A, RPL11, RPL12, RPL13, RPL13A, RPL14, RPL17, RPL18, RPL18A, RPL19, RPL21, RPL22, RPL23A, RPL24, RPL26, RPL27A, RPL28, RPL29, RPL3, RPL30, RPL31, RPL32, RPL34, RPL35, RPL35A, RPL36, RPL36A, RPL37, RPL37A, RPL38, RPL39, RPL4, RPL41, RPL5, RPL6, RPL7, RPL7A, RPL8, RPL9, RPLP0, RPLP1, RPLP2, RPS10, RPS11, RPS12, RPS13, RPS14, RPS15, RPS15A, RPS16, RPS17, RPS18, RPS19, RPS2, RPS20, RPS21, RPS23, RPS25, RPS27, RPS27A, RPS28, RPS29, RPS3, RPS3A, RPS4X, RPS4Y1, RPS5, RPS6, RPS7, RPS8, RPSA, RTN3, RTN4, S100A10, S100A11, S100A4, S100A6, S100A8, S100A9, SAMHD1, SDCBP, SERF2, SERPINA1, SH3BGRL, SLC11A1, SLC16A3, SLC7A7, SLCO2B1, SMCO4, SMIM30, SNX2, SPP1, ST3GAL6, STMN1, SUMO3, TAX1BP1, TGOLN2, TMED9, TMEM176A, TMEM176B, TMEM230, TMEM50A, TMEM59, TMSB4X, TNFSF10, TREM1, TREM2, TSPO, TXNIP, TYROBP, UBE2D1, VAMP8, VAPA, VCAN, VSIG4, ZEB2, ZFYVE16, ZNF90
Column: DataSheet_1.docx-1-Genes
Caption: macrophage gene signatures (25) were also calculated, respectively. These gene signatures are listed in **Table S1**  Click here for additional data file

Paper: PMC9088915
